Source: Rummagene, which extracts columns of genes from supplementary tables. Genes are given as human symbols even where the study used another organism, and not in the table's order.

Genes (6): GAPDH, HK2, LDHA, PGK1, PKM, SIRT6
Column: ott-12-2861.nxml--Gene
Caption: ABI 7900HT Real‑Time PCR system (Thermo Fisher Scientific). The primers used are presented in **Table 1**  The primers for quantitative real-time PCRSIRT6ActinPKMLDHAHK2Glut1Eno1PGK1GAPDH

Paper: PMC6489652
